Source: Rummagene, which extracts columns of genes from supplementary tables. Genes are given as human symbols even where the study used another organism, and not in the table's order.

Genes (7): IRF7 SLC52A3 HLA-DRB1 TMEM163 BAK1 VPS26A RPS26
Column: pgen.1007785.s030.xlsx-T18_GWAS_eQTLs-Unnamed_9
Caption: the previously reported association between the genetic variant and gene in the GWAS database (**S18 Table**)  The overlap between placenta specific eQTLs and associations from the GWAS database.This analysis was centered on overlapping genetic variants between placenta eQTLs and genetic variant previously reported in the GWAS database.(XLSX)  Click here for additional data file

Genes (25): NOTCH3 TPO MAGI1 AQP3 CIITA ATP6V0E2 IL6 MMUT HLA-F CD3G FABP2 LCLAT1 HLA-DOB ALDH1A3 COL5A1 UGT2B10 LSS RAD51C PLA2G2A OR4E2 HLA-DQA1 COMP FAS MYH14 NCF4
Column: pgen.1007785.s026.xlsx-T14_Pathways_Goseq_KEGG-Unnamed_5
Caption: GOseq [29]. For both eQTLs and mQTLs, we found enrichment for inflammation related pathways (**S14 Table**)  KEGG analysis.This table relates the significant outcome of the gene set enrichment analysis using GOseq and KEGG database for eQTL and mQTL associations.(XLSX)  Click here for additional data file

Genes (33): CLEC4M GP1BA PNLIPRP3 HLA-DOB TGFBR1 TAP2 HYI ATP6V1F CASP9 ATP12A LDHC HLA-DQB1 COMP XRCC2 HLA-DQA1 SC5D PRKCZ CCR5 CYP2B6 HLA-DPB1 HLA-F OR52N1 CXCL12 PCYT2 PLPP2 GXYLT1 HLA-C PIWIL3 ICA1 CD36 NSF PAK1 HLA-A
Column: pgen.1007785.s026.xlsx-T14_Pathways_Goseq_KEGG-Unnamed_6

Genes (30): HLA-A HLA-DRB1 IL6 DCTN5 GRHPR SMAD6 CD14 CTNNB1 HLA-C LPCAT2 TCIRG1 CCL5 TNFRSF17 PLA2G4E HLA-DQA1 ITGA2B TNFRSF1A OR52N5 GSTA2 PLPP2 FDFT1 DGKG HIBCH CPEB1 HLA-DPB1 GP1BA NDUFA6 ST6GAL2 MRE11 HLA-DQB1
Column: pgen.1007785.s026.xlsx-T14_Pathways_Goseq_KEGG-Unnamed_7

Genes (26): HLA-DRB5 SMAD3 HLA-C CREB3L2 ITGA2B HLA-DOB NDUFS4 PLA2G2C ATP6V0A2 TPO HLA-DQA1 ATP6V1F ETS1 TAP1 CXCL12 GSTM5 HLA-DQB1 OR2T11 LPCAT3 ACTN1 MCEE DGKQ PLA2G4E FUT9 HLA-DRB1 CHPT1
Column: pgen.1007785.s026.xlsx-T14_Pathways_Goseq_KEGG-Unnamed_8

Genes (22): PIWIL1 HLA-DPB1 POMGNT1 HLA-DRB5 HLA-DRB1 MAGI3 HLA-DQB1 ACVR2A OR14A16 NCF4 PLA2G2C LTBR UGT2B10 TNFRSF1A TCIRG1 HLA-DOB LPCAT2 VWF CD14 CEL ATP6V1D ATP6V1F
Column: pgen.1007785.s026.xlsx-T14_Pathways_Goseq_KEGG-Unnamed_9

Genes (20): ATP6V0A2 CCL5 PLPP2 ETS2 CLDN4 IL6 COX7A2L CHPT1 BMP6 HLA-DQA1 HLA-DRB5 HLA-DPB1 HLA-DRB1 ADH6 UGT1A8 TNFRSF1B OR4S2 CCL11 LAMA3 CD36
Column: pgen.1007785.s026.xlsx-T14_Pathways_Goseq_KEGG-Unnamed_10

Genes (20): MGST3 OR4P4 PIWIL2 SDC1 COLGALT1 ITGB1 ATP6V1D CD36 HLA-DQA1 HLA-DRB5 TCIRG1 TGFBR1 BIRC3 PLPP3 ATP6V1F MYH3 BMP7 PLA2R1 HLA-DQB1 HLA-DRA
Column: pgen.1007785.s026.xlsx-T14_Pathways_Goseq_KEGG-Unnamed_11

Genes (19): ID2 CD1A HLA-DRB5 FLT1 JAK1 UGT1A8 UGT2A3 HLA-DQB1 HLA-F MYL5 LAMA3 OR10AD1 PNLIPRP2 FMN2 CASP9 TCIRG1 ATP6V1F ATP6V0A2 HLA-DQA2
Column: pgen.1007785.s026.xlsx-T14_Pathways_Goseq_KEGG-Unnamed_12

Genes (21): PPP2R2A MGAT5B PNLIPRP1 CXCR2 TGFB2 SPIRE2 OR52M1 MAP3K7 CD1D TCIRG1 ATP6V1D CXCR4 HLA-DRB5 HLA-DOB UGT2A3 HLA-DPA1 SCARB1 HLA-G ATP6V1C1 COL11A2 ATP6V0A2
Column: pgen.1007785.s026.xlsx-T14_Pathways_Goseq_KEGG-Unnamed_13

Genes (18): HLA-A AGPAT2 HLA-G PNLIPRP1 PTPRN2 OR10Q1 GSTM1 HLA-E HLA-DRA HLA-DPB1 COL4A1 TNFRSF17 PRKCA TLR6 ATP6V1D CD9 TGFB2 THBS2
Column: pgen.1007785.s026.xlsx-T14_Pathways_Goseq_KEGG-Unnamed_14

Genes (18): HLA-E MYH3 THBS4 HLA-DRA AGPAT2 MYH13 HLA-DQA2 TNFSF8 HLA-DQA1 HLA-C ATP6V0A2 TKFC OR2AG1 CD34 GSTM3 COL4A2 IFNGR2 ICA1
Column: pgen.1007785.s026.xlsx-T14_Pathways_Goseq_KEGG-Unnamed_15

Genes (17): HLA-DRB5 PPP2R2B CD70 HLA-E MYH13 AGPAT3 PLA2G4A COL6A1 HLA-DPA1 HLA-DQA2 HLA-DOB ROCK2 IRAK4 HLA-DQB1 HLA-DRA ATP6V1D OR2AG2
Column: pgen.1007785.s026.xlsx-T14_Pathways_Goseq_KEGG-Unnamed_16

Genes (14): OR2D3 IL15 RAC3 ITGA2 GPAM IL7R IL12RB2 HLA-DQA2 SRC HLA-DRB5 HLA-DRA INHBC HLA-DPB1 HLA-DPA1
Column: pgen.1007785.s026.xlsx-T14_Pathways_Goseq_KEGG-Unnamed_17

Genes (10): ITGB1 PRKCH HLA-DQA2 OR4C11 ITGA2 HLA-DQA1 HLA-E ACVR2A SMAD9 HLA-DPA1
Column: pgen.1007785.s026.xlsx-T14_Pathways_Goseq_KEGG-Unnamed_18

Genes (10): GP5 LAMB1 HLA-DQB1 OR14I1 MYH15 HLA-DPA1 CLDN17 BMP7 NODAL JAK1
Column: pgen.1007785.s026.xlsx-T14_Pathways_Goseq_KEGG-Unnamed_19

Genes (9): LAMB1 MYH2 OR56B1 SMURF1 THBS2 EGF HLA-DRB5 MME MAGI2
Column: pgen.1007785.s026.xlsx-T14_Pathways_Goseq_KEGG-Unnamed_20

Genes (8): MYL11 HLA-DRA IL7R BMP5 HLA-G THBS4 OR6K6 MAP2K6
Column: pgen.1007785.s026.xlsx-T14_Pathways_Goseq_KEGG-Unnamed_21

Genes (8): ITGA8 MYH15 KDR OR7G1 PITX2 ITGA2 MAP3K7 HLA-DQA2
Column: pgen.1007785.s026.xlsx-T14_Pathways_Goseq_KEGG-Unnamed_22

Genes (8): HLA-DPA1 LIF GP5 ITGB1 OR8K3 MYH2 LTBP1 TGFB2
Column: pgen.1007785.s026.xlsx-T14_Pathways_Goseq_KEGG-Unnamed_23

Genes (7): CCND1 PIK3C3 HSPG2 PPP2R2D TNFRSF11B IFNGR2 OR6F1
Column: pgen.1007785.s026.xlsx-T14_Pathways_Goseq_KEGG-Unnamed_24

Genes (6): THBS2 SGCD PARD3 OR5H6 PF4 LAMA1
Column: pgen.1007785.s026.xlsx-T14_Pathways_Goseq_KEGG-Unnamed_25

Genes (6): CCL2 PPIF SV2C OR13G1 THBS4 PALS1
Column: pgen.1007785.s026.xlsx-T14_Pathways_Goseq_KEGG-Unnamed_26

Genes (6): SCARB1 COL6A3 CCL5 IRAK4 PARD6G OR6C74
Column: pgen.1007785.s026.xlsx-T14_Pathways_Goseq_KEGG-Unnamed_27

Genes (5): HLA-DRA JAM3 CCL11 HLA-E OR11G2
Column: pgen.1007785.s026.xlsx-T14_Pathways_Goseq_KEGG-Unnamed_28

Genes (5): HLA-DQA2 MAP3K20 MARCO CALM1 TGFB2
Column: pgen.1007785.s026.xlsx-T14_Pathways_Goseq_KEGG-Unnamed_29

Genes (5): PLA2G4A OR6A2 STX18 HRAS CXCR4
Column: pgen.1007785.s026.xlsx-T14_Pathways_Goseq_KEGG-Unnamed_30

Genes (5): TNFSF12 HLA-DRA HLA-DPA1 OR2D2 PATJ
Column: pgen.1007785.s026.xlsx-T14_Pathways_Goseq_KEGG-Unnamed_31

Genes (5): CLDN23 MAPK10 IL18RAP OR1C1 HLA-DQA2
Column: pgen.1007785.s026.xlsx-T14_Pathways_Goseq_KEGG-Unnamed_32

Genes (24): SRRM3 HSPB1 PCDHGC4 TRIM26 HORMAD1 GSTM1 NUDT12 NAPRT RNF212 KRT34 CEP72 SAR1B SHOX2 KRT38 DGKA GSTT1 TMEM106A RNF17 DRC9 BDH1 SPAG16 CLIP4 ABCC6 TUSC3
Column: pgen.1007785.s034.xlsx-T22_eQTMs_distribution-List_of_eQTMs_by_distribution
Caption: as linear which represent 877 unique genes and 1,140 unique CpG sites (Fig 6, **S22 Table**)  Summary of eQTM association based on the correlation distribution profile.(XLSX)  Click here for additional data file

Genes (776): ITM2C FAM50B IRF6 SHMT2 CHKB PDXDC1 BORCS7 CREB1 SIRAL2 GALNT2 STAT6 MAEL RNLS PHYHD1 SLC12A9 MAPRE3 SNX32 COXFA4L2 DHRS7 GSTT2 FARP1 FBL ITPRIPL2 DCAF4L2 MIB2 TRIR ITPR2 ARHGEF2 MYO7A CALCR MAD2L2 ARL6IP6 TNFRSF10D PDP2 TSPYL5 DIP2C C1orf226 ATP6V0C MKRN3 MVD MYL9 GFOD1 CUEDC2 DAPP1 IFT27 ANKRD24 CPA1 TFEB CNTN5 FUCA2 CDH3 RRP15 PKDCC MFSD6L PDPR BBOX1 TFRC CBX2 SLC1A4 H6PD PTPN3 CCDC196 GALC SPATC1L CRELD1 CLDN4 FOXN4 PRPH NCAPH LGMN RNF215 DYRK1B HOOK2 COL6A1 ADCY2 CLPP NMD3 SYTL1 LRRC23 MARVELD1 CRACR2A C12orf76 SH2B2 NEB C1S JAG1 FBRSL1 GPRC5A F2RL1 AGPS TACSTD2 ROGDI PIAS4 RAB28 GMFB DUSP4 SLC22A11 THUMPD2 RBM42 B3GNT3 FGD4 KLF6 NACC2 MXRA7 CLDN1 SPARC SLC6A15 PTH2R GPR162 IL23R ANKRD33 NREP FSTL1 NOPCHAP1 PLD5 PTPRF NUAK1 CNOT2 FOXF2 ODAM COL3A1 CAPG STARD5 MAPK13 SORBS2 LYN CPS1 NOL3 DBF4B LZTS2 BLCAP NCOA5 FHOD1 FAM171B MICAL3 NFIB ARHGAP44 RTN4 C1QTNF6 TTL SRM LHX6 DEPDC1 SETD9 LMOD1 TRIM17 C19orf33 TSPAN9 HM13 OCA2 ANKDD1B LYL1 DPP10 DOHH BRAP DHDDS NRXN2 TPM2 PLEKHG4B KLHL11 BMP8A FBXO31 MFAP3 POC1A RPL18 MANBA PGLYRP2 PLEKHM2 STMN4 AK3 SFRP1 IPO8 R3HCC1 AKT1S1 HPDL CXCL16 ANXA8 LPL ARMS2 NOMO1 LY6D CLDN7 P2RY6 DRC11 TJP2 PYCR1 ENDOV BAD GPAA1 THOC7 NABP1 OSR2 RBMS3 SH2D3A S100A16 NT5C3B AMIGO1 F3 SCYL1 LMO7 HDAC5 TSPAN4 SELENOM FGF1 DNALI1 S100A14 CDC7 DDO PRDX5 RRP12 CRHBP RTN3 DSEL LEF1 PRRX1 POMP CYB5A MRTFB ACTR8 CYSTM1 BCAP29 C11orf24 CCDC134 LY6E EPHB2 ABCC12 NCBP3 MKRN1 ADAMTS9 JADE1 CAV3 NUDT19 TOLLIP CCDC32 TIGD7 ADRA2A TLK1 EFHC1 CDK9 LEPROTL1 SELENOP NAV2 EXOC3L4 LDAH ARAP2 CNTN1 C1QTNF1 FOXD2 SYT16 MFHAS1 SLCO2A1 HDAC11 EHBP1L1 ANGPT2 AVEN ANKRD6 PACS2 PARP6 PEPD DBNDD2 TM4SF5 NELFB LDHAL6B DNAJC4 ARHGAP27 CA2 OR2F2 DRAM2 RBAK MB21D2 FAM53B SEMA6A RALA COXFA4 NLRP2 TMEM9B GTSF1 TKFC INAVA ATOSA LCE1A PSMB6 TRIB2 ARMC9 CEACAM19 THOC3 STT3B NBEA SCRIB IGSF10 RAB18 TMEM94 COL21A1 ODF2L SEC11A SMIM19 SRXN1 ATP5F1C CD46 CAPN2 CRELD2 ADAMTSL5 THNSL2 GRPEL1 STYXL1 DAP TSGA10 MAFA PDGFRB HSD17B2 EFS KCNK17 ENGASE EMP2 APBB1 FAM43A INPP5A TXNDC15 GADL1 CHMP4A C2CD2 RCL1 PLA2G2A VCPKMT SNX7 NOS1AP IL20RA NODAL PTK2B MYG1 LSS AMIGO2 CMTM6 MYO10 GUCD1 ACSM3 HIBCH COL5A1 PRKCA TRIM58 RASSF6 ASPH COL1A2 MGMT GET3 CPNE8 DIPK1A ATP9B TTLL12 NIPSNAP2 EXOSC4 NAV1 CLMN CCDC124 LTBP3 SYNGR1 CBLB PFN2 METTL9 TRIQK CLBA1 ARID5A PLA2R1 SYNPO2 PPP1R3E SBNO2 P3H3 SCCPDH RAPGEF3 THSD4 FAM3B CDYL PIK3AP1 KHDRBS3 ABRA PRMT2IP NCDN PSMD13 CCDC174 CHD6 SPEM2 RNF39 NOP56 AHDC1 LRRC37A2 MAPK4 FLT4 PCIF1 CLDN6 BNC2 IRAG1 TRAPPC14 ART4 COX7A1 RPS14 MXRA8 MTFR1L CCDC85C RABAC1 AARS2 CAPS TFCP2L1 NFATC2IP RNF130 ATG7 CTBP1 LRRC71 MRC2 PRKCSH STK32B TRIM66 CACNA1C APOBEC3D EYA2 GPR153 ESCO2 GTF2H1 CENPB DENND1C S1PR3 GNB1L BCAT1 MSRA ARHGEF17 CLDN16 AJUBA PEX6 TMEM230 TBX4 FAM13A PPL REXO4 ACTR3 LIFR SACM1L DEPTOR LSM1 GRID2 DDT ARMC5 NPR2 LHFPL2 HMGA1 ACTR2 DPPA4 NUP153 COX5A NUP37 CREB3L1 RAI14 DAP3 NR2F2 LDLR SLC52A1 LHFPL6 ATP2B4 HDDC2 ABTB2 MYADM SPINK5 EXTL3 MORF4L1 CCL24 TWF1 GPC1 ANO8 TDP2 COPZ2 PEBP1 F11R IGFL3 DVL1 TRPV2 MKRN2 ITGA9 MAPK12 PKP3 SLC39A6 KRT39 CCDC50 PDGFA FAHD1 BIN2 ADSS2 HOATZ LAMB4 DAPK3 RIC8A CELSR3 HOXB2 CORO7 ANKHD1 RGS6 IGFBP7 ADGRL2 SLC43A3 SPATA31H1 TRAF4 PLPP5 IDH1 FTH1 CUX1 MFRP TMEM98 IL1R1 RPS6KA4 PTEN ABHD16A EIF2AK4 NUP54 PAFAH2 NDUFA6 CCDC112 INTS1 CTBP2 ATP1A4 GJB3 PDLIM3 METTL2B PTPRN2 LAMB1 MYO1B ALDH1A3 PNPO PRR3 PRPH2 FOXK2 BCAM CADM4 CITED4 STX18 KIAA1755 CDC42EP4 DRC4 ETFB EIF5A2 ANGPTL5 RRP1 GPX7 ITGB5 CKMT1B SLC7A1 AKAP12 CELF2 OVCH2 ARHGEF40 TBC1D8 ATP6V0E2 ADAM29 TMTC1 IGF2BP1 KIAA2013 SEC62 SART1 AMDHD2 NEO1 GAS2L1 SLC25A35 AKAP6 SNPH SACK1H DFFA DEAF1 SLC25A39 RAD51C HOPX HINT2 MALRD1 ICA1 MSANTD3 NUPR1 RBL2 PABPC4 GPR158 SCN8A CNST PNPLA2 SERGEF MCM2 DDX11 ITGB6 QTMAN LPP RNF157 BMP5 MDFI TPMT NEK7 ACAP2 TGFBI HGF RILP CASQ1 GLI2 AOX1 GRIA2 ATP11A LAYN INSR TSSC4 PER2 AGAP3 ANAPC1 PATE4 CCDC68 PLEKHA1 SH3PXD2A PRKAR1B C6orf47 EXT1 EXOC3 DPYD AHI1 SULT1A1 FAM47E SDC2 SNF8 POLR2J3 BNIPL COL6A2 CTSZ AP2A2 TRIP6 CDK6 SLC8B1 CPT1A ADCY7 FHIT GCNT4 CCND1 GASK1A HPCAL1 AICDA SETD1B ARL17A TMEM254 C1orf21 RAB11FIP1 FLYWCH1 GRK3 GNA15 CTSA PGGHG SUN1 RMP64 TPM1 MYLK NT5C3A ADRB1 GSTM4 SYN2 IFT46 GSDMB PCNX4 SLC6A20 TRAF7 RAB38 ARL6IP4 QSOX1 EEPD1 ABL1 CTDSPL SMAD7 SLC19A1 DNAJC18 ELMO3 PRDX2 TMEM115 RALY SCOC DUSP26 MYL11 TEN1 NT5DC1 CLEC1A GSTT2B RAB11B TRIM14 PAX8 PPIL2 MSANTD4 TRIM29 CRH NOCT SLFN12 PDGFD AFAP1L2 RCVRN ASB5 RNASE11 KCNK5 TBC1D17 PLCB1 DCAF6 TMEM266 ANKRD33B CDK13 SIPA1 ACOX2 RHBDD3 ISL1 IFT52 SLC52A3 TEAD3 SLC38A7 PAIP1 CAMKMT SIL1 MYO1F HEATR5A DRAP1 INSL6 QDPR CACNG4 LY6K OTUB2 PDE7A DDAH1 ACAN DLL4 ALOX5 CD302 PBXIP1 RPP25 FAM117B NFKB1 MORN1 FOXO6 REEP6 STPG1 MRPS9 FBN1 ARF3 NNAT GATA6 OSBPL5 PPHLN1 CBR1 AGPAT4 ENTPD4 ATAD3A H3C4 CTIF RPL13A CD9 RGPD8 CCDC71 PDE3B EID3 RBM22 PIGU OXCT1 DAGLB GSTM3 GCFC2 SLC25A28 NEK11 LRPAP1 NUDT16L1 DHRS9 MKKS SNCG HTRA1 FRYL TMPRSS3 CHST11 LRP1 C1QTNF2 ARHGAP35 FERMT3 FZD10 DHCR7 SDCCAG8 TRA2B PIK3CD TELO2
Column: pgen.1007785.s034.xlsx-T22_eQTMs_distribution-Unnamed_3

Genes (2193): IGFBP7 HACL2 NREP PCDHA2 SIM2 SLC30A3 SSTR5 NRBP1 DPYS KATNAL2 ZNF624 MRTO4 ARL5C ARL14EP NBEA INHBB CFTR WRNIP1 LCE1C DOCK4 ASTN2 VCAN OR1E1 RPL10L MTOR TLR3 PCDHGB4 DEFB131A HLA-DMB ZNF605 ASB1 RAX2 TRIML1 CRISPLD2 ZNF234 APOBEC1 ACOXL XCR1 OR2J2 KCNN2 EML1 SPTBN4 GRID2 FCGR2A PXDN NKX1-2 FILIP1 OLIG3 PCDHB3 IL7 ENTREP2 KRTAP6-3 RSPO2 ZNF84 SLC44A5 CYB561D2 NOM1 PSMB8 ADCY8 SORCS1 PUS7 GLRX3 AFDN TBX21 TMTC1 ZEB2 LPL OR5D18 COL23A1 THUMPD1 COL4A2 OR5H15 SNCA PRR21 TBR1 PLPP2 LRRN1 ZNF135 MGAT5 GLYATL3 HTR5A GALNT17 CTNNA3 SMAD3 NEUROD1 DUSP10 SLC12A5 AZGP1 LRRC4C LUZP2 PDGFRA ADCY2 PPP1R17 GFI1B KLF6 CAVIN3 C4orf51 OR2D3 RUNX3 PLXDC1 COTL1 CDC14A ZNF560 NRXN1 FBXW7 NIPAL4 ZNF273 VGLL4 RAB36 NFIA ATP8B3 SYT13 GGT1 CA13 KCNK18 PRDM9 CDH11 FGF9 KIAA1217 RFPL2 PTGFR RNF175 FOXP4 HSPA1A FGF14 OSR1 GRIN3A AHRR SCAND3 TRIM36 ZNF883 DISC1 MYCBPAP PCDHA9 RBFOX1 SPON1 ENPP7 FHOD3 KLF12 SETBP1 B4GALNT4 PPP1R3A PHACTR3 CUZD1 TOX3 SPRED3 HOXD9 VWC2 SLC30A8 PRSS41 LANCL2 BBOX1 SPCS3 ATP2C2 ANXA2R TBCD CDC7 ZNF154 CYP27B1 ISL2 OR2Z1 ALOXE3 PEBP4 UIMC1 DYSF ACTN1 GABRA6 AAK1 ASTN1 SLC2A14 HLA-G BMP5 TRIM24 CNTN4 OR5L1 MEOX1 SH2D4B MOS WDR93 PPP1R36 LCORL PRRT1 PCDHGA9 PSMB1 PRR16 NEUROD6 BOLL GHSR TAFA4 CASZ1 FAM194C IQSEC3 SLFN12 NIPA2 DNAL1 ZNF92 VSIG8 TNN TMEM40 STPG2 OR14C36 SPATA31C1 PHLDB2 NOX5 PROKR2 EPHA7 B3GALT6 DIPK2A TEKT5 WASF3 EED F11 EPHA5 AGAP1 CDH18 LCE2D PCDHA1 CHRNA4 LIPI FOXD1 RAD54L ZC3H12D TMEM174 GPC6 ABTB3 ADGRA1 GAL PCDHB13 GRM2 BDH1 CYFIP2 CDH9 HHLA1 CUL7 PAX7 MICA SCRT2 GCSAM TMEM132C WDR11 VSTM2A DNAJB6 SLC18A2 ARHGAP15 DHRS3 TECTA FERD3L GDNF SERPINF2 WWTR1 OR8U8 RFX4 JARID2 TLR4 PHETA2 PSMB9 CAPZB HLA-DQA1 LRRTM4 H3C6 PGR PFKP MEPE CDH7 JPH1 ARL9 PAQR9 MYO16 PRR23C HIVEP3 OR51B6 COL6A3 DEPDC1 PLXNC1 ANKRD45 HYDIN HTR1B HTR1A TMEM9 PCDH10 MBP FANCA SH2B3 B3GNT3 PCSK6 SLC2A1 FOXL1 TRIM72 ETS1 MRPS25 AK8 WFDC3 FUT9 TPO SEC14L5 BHLHE22 CADPS GSDME MYBL1 LZTFL1 PCDH7 MOB2 TLN2 TWIST1 ZNF197 SEC24D MIPOL1 UGT8 WDFY4 EIF3B KCNIP4 CALCB KRTAP3-3 QDPR KRTAP19-8 LDB2 CNTN3 TAFA1 MDGA2 ZSCAN30 RAP1A SULT1C3 MMP16 SORBS2 SDR16C5 COPS8 MC4R PRDM15 WRAP73 GARNL3 FAM20C ZNF568 SERGEF OR52D1 DLL1 RTL1 RGS17 HIF3A GLT1D1 PRDM1 C6orf52 LMX1B GRIK2 CGNL1 TBC1D16 CHST15 PLEKHA7 HOXD1 SMYD3 SETD4 CCDC57 CHP2 ZFPM2 EBF2 RIMS1 OPRL1 GLRA1 CIMAP1C PAX8 HMX2 TEX26 MAD1L1 PDE8B OR10J5 YJEFN3 HLA-DPA1 ARMH4 TAPBP ALX1 ISG20 ABLIM3 IL21R SV2C ATP1A4 SEC31B DNAH9 MS4A4A CES5A ST7 PRELID3A CNIH3 TGFBI SCD CNKSR3 ZFAND2A CHL1 PSAP RBM28 MAPK10 GDF6 KLF4 TMEM106C NCOR2 OR9G4 DPYSL4 OR5A1 CX3CR1 ZSCAN1 MOG VN1R5 NPBWR1 POM121L12 CAMK1G CMTM1 ALG10 ZIC2 CPLX1 NAALADL2 KLHL14 TRIM10 ZIC4 SLC47A2 RIPPLY3 EVX1 EFNB2 GOLGA8G LYRM4 PCDHB16 EFNB3 LYPD1 EFNA5 PGGHG UBXN10 SYNPR MARCO PRDM6 SCARA3 CDK2AP1 GPR37 EVX2 LGALS8 ZNF83 SPATA19 IRF6 CYYR1 MSC GADL1 PCSK2 CYP2R1 ARSJ CDCA7L NPHS2 TMEM240 UNC5D HDGFL1 CAPG POT1 IDUA PLCB4 CCDC39 KRTAP13-1 LATS2 TTYH2 ABCA4 CPN1 MKRN3 DAXX SLCO1B3 NAF1 SGCZ CACNA1H SPDEF EMX2 TSPAN32 PRB2 OXCT1 ATOSA MEIS2 CNTNAP2 NAA11 FCER1A NCKAP5 MAN2B1 NKX6-1 XXYLT1 B3GALT1 PRSS23 DGKG ETV1 NR2F1 FLACC1 BMP8A PYCARD FBRSL1 TRPM4 BMP4 PPM1A RNF126 OR51G1 SLC19A1 PHACTR4 DOCK10 KRT82 ASCL1 NKD2 ST6GALNAC5 CTNNB1 HLA-F TBX15 CYP27A1 BASP1 SPECC1 PTPRB BMP6 SLC35E2B MEIS1 KCNIP1 TTLL7 FAM135B LVRN NVL FOXG1 UCP1 NFIC OXSM UNCX TUBA3D ATP2B4 FOXC1 GREB1 GSC EEIG1 CNTNAP5 IL36R RHOBTB1 RAI14 TTLL8 ZKSCAN7 PDX1 SLC7A5 ALCAM ADGRL3 EGR2 SMAD6 ROR1 ALPG MXRA8 PIEZO1 COL5A3 LRRC20 DDX1 LRWD1 DCC OR6K2 SLC39A10 HEPACAM MAFA ARHGEF10 ATRNL1 COLEC11 SOX11 NMS ZNF160 ESPN LARP1B ZNF229 LINS1 ACTG1 SKA2 MBL2 AXIN2 ZNF71 MORN1 UVSSA ITGA8 ZNF503 MDP1 TRIM27 ACSF3 NETO1 GPR35 API5 MIS18BP1 VAX1 PI15 DCHS2 CDH5 ZDHHC14 NKX2-1 TAFA5 AKR7L KRTAP19-1 ZBED4 TRIL FAM184B MZT1 NAV2 ATP4B SPATS2L CERS3 LRATD1 CLDN23 HLA-DOB RPTOR PCDHB4 SULF1 EPHA10 KHDRBS2 RASGEF1A MGAT4C HCN1 AJAP1 GALNS STK25 EYS XPNPEP1 NKX2-4 C1orf141 PDE11A GPR149 TAFA3 TBC1D28 HLA-DRB5 CBLN1 TLX1 RGS18 CRHR2 ZDHHC20 CYP2A7 SEC14L1 KCNN3 RSPO4 GAB1 KCTD14 ZNF717 ZNF442 ZNF716 PRDM14 GABBR1 LIN28A C12orf56 LGALS7 DENND2A HELZ2 SLCO1C1 AP3B1 CLHC1 PKD1L2 KCNJ5 MCC GIMAP1 AFF3 DAOA DYNLL1 RBMXL2 COL26A1 FGF10 GPRC5D C10orf53 HOXD10 ATP13A5 BICD2 SLCO2B1 THBS2 HEPHL1 ELAVL2 SH3TC1 TMEFF2 LHCGR AVPR1A APC GFRA1 SPSB4 EEF2KMT GNAL TSPAN9 NPY5R CDH6 ROPN1B FIG4 NBR1 PDGFA TAGLN3 MGAT5B UEVLD CENPC PPP2R2D BANP NRN1 NKX2-8 PCDHB15 PPIF MFHAS1 COL6A1 REG1A EPB41L3 FBXL7 OR3A1 EN2 ZNF608 SLC6A19 SP9 DEUP1 TMEM132D MT1M OCA2 GRAMD4 TTC23 ROCK2 SERPINA5 OR4A15 DTX3 SLC22A23 PRKAR1B HLA-A VIPR2 NFATC1 GPR150 L3HYPDH CNGA3 PIEZO2 PLEKHG4B CBLN4 ADCY4 RBM24 WDR97 OR6K6 CST9L SPACA1 FBXO25 DND1 FREM3 GPR132 MGMT KCNA5 OR2H1 PDE10A AP3B2 OR52N5 TSPYL5 GALNT9 CDH19 ABCC9 KCNT1 ZFP57 TCL1A LRRC3B SORCS2 HOXA3 RPRM ABCA7 TESPA1 SFSWAP CD14 HHLA2 NR3C1 TLX2 CNNM1 DSEL CAPN8 ZNF383 DAB1 TPRA1 IGSF11 KCTD16 HERC2 DHX9 DYNC2H1 GAL3ST3 FAM111B SOX1 ME3 ERICH3 RTP1 BTBD3 DBNDD1 FRMPD2 F3 SKIDA1 ABLIM2 JPH4 POLK PTGR3 ARHGEF4 HNF1B PATJ PDE5A RGS6 IGSF21 PAX1 THSD7B VWA5B1 SPAG6 MICALL2 JAG2 FRMD1 DNAH5 TAF4 WDR41 SETD3 ASL HLA-DQB1 COL5A1 MROH6 ADGRD1 SLC7A14 STK32C RGPD8 GRAMD1B CLN8 TRIM26 OR8K3 PCNX1 DAD1 EPHB2 OSTM1 TENM2 KRTAP27-1 FCRLA REEP3 TNFSF11 DCN RCN1 PCDHB10 CDK11B GXYLT1 TMC3 GPR83 CHRNB3 TNRC6C PDGFC RPN1 ARHGAP32 CADM1 PCDHA7 PPP1R26 ZFP42 INTS10 MLPH NOX4 NKX3-2 CAPRIN2 ASPNAT RPL22L1 NFASC MCF2L CACNG3 ZIC1 PPARGC1A SCRIB HOXD8 ESR1 PKDREJ GPSM1 CCL2 SLC6A18 JAKMIP1 THSD7A CALCR ASB2 AKAP12 ACTC1 PDZD2 ZMYND15 CDC42BPA RCOR1 GABRA2 OR10AD1 KIF2B OR52A1 BARHL2 CLN6 RBFOX3 PKD1L1 NOS1 ASAP1 CXCR4 BDNF CATIP DMRTB1 RHPN1 AKAP6 ADGB CMPK2 KCNC2 CASR ADAM7 ZNF417 MTUS2 FGF22 ZBTB7C MTG2 HLA-DRA HLA-DPB1 CNDP2 PLEKHA5 MACROH2A2 MS4A1 NDST4 FEZF1 NRXN3 HECW1 ALX4 BIN1 SLC44A4 IFT22 ERC2 NFIB NID1 ZNF469 SLC7A11 TSNARE1 OR12D2 TACR3 ONECUT2 HOXD13 DEFB116 FOXF1 SEMA5B DYNC2I1 TRPV3 TMEM64 CAMK2D PITX2 HDAC4 NUDT1 FMN2 MELTF CCK SIPA1L2 HBE1 HIC1 IRX1 FAT1 VPS13C SNX6 HSPA1L CCDC154 CDH8 TEKT3 HGF GUCY2C GLYATL2 TBC1D2B ACTRT2 CMC1 FOXD3 NLRP2 CLDN15 ARHGEF12 GRIN2C VIM ATF2 TRAPPC9 ZNF300 MXRA7 CYB5R2 KCNS1 DCAF11 ADRA2C DYRK1B PCDH20 EVC PHOX2B PCDHGB3 FAM53A PAPPA2 DUSP22 ZBTB45 WIF1 LMO3 DMRT1 SH3RF2 UCHL1 HPSE2 UBE2O GIPC2 NXN ZNF32 MEF2A SYNPO2 H2AC25 VAV2 SHROOM3 RHOJ C1D SLC7A10 TMEM165 OR4F15 SFTA2 DLX2 STK32B NRSN1 CFHR4 TRIO TRIM29 SRRM4 TUBB8 C14orf39 ZNF91 SLC19A2 NOL3 GRID2IP KBTBD12 MMEL1 SRRM3 FXYD4 ID2 IRS2 CAMTA1 TIMP2 C1QTNF8 BCL11A ANKRD30A NKX2-2 MAP1B PIMREG FOXK2 PCDH17 PSD WNT2 PTPRK TSPYL4 ACTN3 GCM2 RAB37 HDGFL3 APOA5 HEXIM1 ANKRD53 COL6A2 RTN1 AIMP1 RIMBP2 RALYL PABPC3 OR5AS1 FOXF2 EIF3E TSPAN10 SMOC2 OPLAH GLRX5 MUC2 C12orf76 MFAP2 EXOC2 FBXO39 KREMEN2 DOK6 PENK TGFB1I1 UBAP2L DPYSL3 TMEM18 DHRS2 KIF20B PDE1C HOPX ANKRD1 ZNF536 GAB2 CCDC62 MTMR12 IL20RA OBI1 SLC37A1 ADARB2 RASA3 RRAGC DECR1 FBXO3 ADGRB1 PTPRH OPCML IQCF3 OR10H2 ARAP2 TAC1 CAVIN1 MT1E SHC3 SLC38A4 SEL1L PCDHB14 NCR2 UPF1 A2ML1 EGR4 COX7B2 SLC2A9 TMEM121 ZNF429 CAND2 SORL1 FLRT2 DEGS2 HSPA1B OSGIN1 DIDO1 DMRTA2 GABRB1 PRKAG2 GBE1 CCR6 KCNK9 RNF220 SUPT3H KCNJ8 PIF1 MS4A13 SYCE2 SPAG16 ZNF793 MTARC2 DENND2B PCDHGB1 SNPH NEDD1 RNF212 C6orf89 PRR18 CARD11 SRXN1 MEF2C BAHD1 KIZ AUTS2 RNF144A EIF5 ALKAL1 CCNT1 GABRA5 ARRDC4 MYRIP PCDHGA2 COPB1 CALCA LARP4B GUCY1B1 OTX2 MYOM2 FOXK1 NRDE2 OR10R2 NKX2-6 NRGN BMI1 B3GNT9 NEFL KBTBD11 SI HADHA TBXT GYPC FOXB2 DYRK4 ZNF233 OLFM3 TICAM2 FEZF2 GRM3 PDE4D NAMPT ANKRD27 GABRB3 PALM ASB3 R3HCC1 TRIB2 TPK1 MTRR RPL21 FAM110B NAPRT ECE1 FSCN2 MKLN1 OR2T10 MTHFS CNTN5 OR4E2 OR5D16 SEMA6A MAST2 NPHP4 ZNF365 PYDC1 NOCT DLX1 PCDHA8 KCNT2 MRPL28 TMEM33 PRDM13 PAX5 SHISA2 NPAP1 ATP8A1 ONECUT3 PCDHB1 ISX LPA ERC1 MACC1 TRPS1 NPR3 CMTM7 MMP25 ATOH1 SMIM21 APBB1IP ZNF697 ZAR1 CPEB3 HOXD11 FGF12 TMPRSS7 SLC16A7 TMEM26 ST8SIA1 TMEM71 NTM MSRA MYT1L PHC1 CSNK1A1L KLHL29 SST FDFT1 KIAA0319L MYOCD GJA9 PF4 IGLON5 GABRA1 EPHA4 CCN2 TMC4 XYLT1 TRMT61A LSM5 ACTR3B FAM43B SLC4A11 INSC AQP11 SPRY4 ARHGEF15 CCDC61 LRRN2 PLCXD3 RBM26 HLA-DQB2 MICB VKORC1L1 FOXB1 GDF10 BRINP3 DNAAF5 MKI67 SH3RF3 LHX9 MEOX2 RAMP1 ACAN SLC6A20 KLHL1 TRHDE CEMIP GRIN2B SYT3 CCDC172 PITRM1 RBM11 LHX6 ZFYVE28 SLC39A14 GTF3C4 DBH KIRREL3 XKR6 DOK7 EPHA6 DDO LILRB4 NDN ARVCF TCERG1L CTNNA2 CIBAR1 NDUFA10 MCHR2 HLA-C SOX21 ANKRD13A ANO5 OSBPL10 ASIC2 UBE2E3 ZNF787 CR1 HOXA9 NAGS DACT1 TIMCC ZCCHC2 ZNF98 COMMD3 POU2AF2 TTLL4 MUC4 EFCAB13 ITIH3 GUF1 FCHO1 CRTAC1 FZD7 CDH13 HORMAD1 GAREM2 SORD PSMD5 NKX2-5 ADAMTS17 SFMBT2 ARHGAP22 ARHGAP11B ANKLE2 ENPP6 CPEB1 DNAJA4 PTPN14 SP8 DTWD2 APBA1 YAP1 TTC8 LEPR MARCKS PYHIN1 CRHBP INSIG1 SHANK3 GDAP2 MX1 CUX1 TRIM40 UPK1A GPR26 MRGPRX2 RALGPS2 CHD1 PRKCZ HLA-B ZDHHC4 MSLN PLCZ1 NPTX2 GDA ANO1 PLA2R1 CCT8L2 HMGA2 NAV1 SLC4A1AP SEMA3D KCNC4 FOXI2 RAB11B CRMP1 CRISPLD1 SSTR4 PDCD2 EYA4 SIX6 PAK1 ZNF99 TOLLIP YTHDF3 SLC25A37 BTNL2 GBA3 FEZ2 RBM19 FOXL2 TM2D1 LGSN DGKI ZSCAN16 CD1D OR2C3 SOX9 SHOX2 C1QL3 CFAP161 MMADHC PCDH8 THY1 KIAA1671 SLC17A3 PRXL2A NCAM2 PTPRO CPO TBX5 PAX9 SPPL2B LHX4 STT3B SCGB3A1 PTER IGF1R LRAT EPHA3 PTN DIXDC1 KCNU1 NSUN3 PTPRN2 HINT1 SPACA7 FBXL8 NAA60 CCDC124 SALL1 TMEM100 NOTCH3 CFAP100 LHX1 WDR27 UMODL1 NRG1 CLMP SLC9A3 ZNF334 CTDP1 PEX5L TP73 SLC12A7 THSD4 GBX2 GPM6A SLC25A4 KCNJ2 MACO1 MAML2 FOXP2 AKAP13 DPYD PAK6 NXPH2 GPR78 SPIB CFAP45 QKI LRP1B ACTA1 PYROXD2 XRCC2 ALKBH3 COBL LMF1 GRXCR2 TBX4 ZNF587 CEP112 HFE HS3ST4 MRPS18A CLPTM1 GAD2 NOTO PRDM8 NEFM ZNF613 C2orf69 GNA14 ZBTB20 ME1 MKX PRCP IL16 TMEM120B CSMD3 PCDHGA1 USP29 APBA2 CXCL12 IGF1 MKKS ALX3 NTN1 RSPH10B NKAIN3 HTR4 ZNF404 LMTK2 CCDC102B SEMA5A ARHGEF18 FRG1 CNST CRABP1 PACS2 METTL15 VCAM1 DPP6 PCDHA3 XIRP2 TLE1 CCNA1 IFT27 APOB BUD13 ACOX3 ZFR2 SEMA4B PCDHA10 ZNF251 NALF1 LMNB1 ZNF714 RBMS1 SHC2 FAM149A FAN1 MSX1 GP6 FGD2 PCDHGB7 ABR WDR17 DOK5 CD1E PLCL1 KIAA0513 CDYL COL25A1 LSM14B LDLRAD4 LRRK1 PYROXD1 ADAMTS20 SNTG1 CSMD1 SECISBP2L ATP11A OR6C3 PLA2G4A C1orf216 MMRN2 TM2D2 TMEM178A UTP18 GALR2 RTP5 TMEM200A SKI SCCPDH RPH3AL CDH20 FOXA1 PXDNL SLC1A6 CHRM2 CUL3 ZNF735 HIP1 OXGR1 USP7 NEUROD4 B3GAT1 CPE ASAH2 SLC9D1 TBL1XR1 DESI2 ZNF776 CYP1B1 MNX1 YY1 OR13A1 SLC12A8 OR4C12 IER3 DTD2 HES5 NODAL HLF PCDHGA4 ADRA1A DENND3 S100A13 PDCD1 TCF4 AKR1C2 HAAO FANCL NTRK3 HS6ST3 TMEM132B SNTB1 FEV TRIB1 PIK3R1 ZNF596 CNR1 INPP5B SOX5 CFAP52 PIWIL2 ARPC3 SLC36A3 PMF1 NXPH1 RARRES1 NTNG1 RORB GNG7 PCDHA6 LRIT2 RETREG1 CASD1 HMGCS1 NQO2 SLC22A16 CAMK1D SLC25A46 CLIC6 TRH SHANK2 PITPNM3 TRIM67 ARAP3 MORN5 MAPK9 MECOM ANKS1B LHX8 KCNMA1 CPAMD8 DNER RGS7BP MIF TRAPPC12 SPATS1 KIAA1549L MITF OR10H3 MPPED1 OR5H6 TFAP2D KIF26B SRPK2 VHL ACOT11 CPLX4 DCUN1D2 CLXN SLC8A3 EXD3 SH3PXD2A SVOPL TLR6 BOD1L1 MICAL3 ELSPBP1 SHISA3 SPOCK1 KCNG2 KRT18 ADAM32 CYP2E1 CCL11 LRFN2 PCDHB12 XKR4 LHFPL4 HK2 ZNF727 MED16 COX4I1 SCN9A SLC6A1 ZWINT GRIN2A ZNF572 ZFHX4 DLGAP5 KCNK15 ST6GAL2 P2RX5 GALC CADM2 MAGI2 DEFB128 PAH ANKRD30B PCMTD2 RNF141 PRAMEF20 ZNF362 ATCAY ZNF443 CTBP1 SGCD ABO ADCY3 CPQ RPL9 B3GLCT NPAS4 ANTXR1 NECTIN1 PTPN18 SPATC1L SLC17A6 EPDR1 RPS6KA2 NBL1 OR2H2 HS3ST2 AIG1 LRRC74A KCNB2 CBX8 BICC1 SSTR1 CNR2 FSCB DCTN2 SLITRK1 C20orf96 PCDH9 POU3F2 NRG3 ARHGAP20 TLX3 RAB4A DLG2 ZNF117 ACOT6 OTX1 HOXB2 COL12A1 ESYT2 ZNF235 CYP2U1 ZNF644 RMDN2 RPP40 GPC5 GALR1 WDR36 GASK1A ADRB2 PFDN5 ZNF862 EBF3 GSTM1 FSTL4 WDR1 GAS2 OTOP1 LRFN5 CABS1 OBSCN ARHGEF28 APCDD1L PRR20C OTUB2 SLC2A10 SULT4A1 ZNF808 OR8A1 KNDC1 ZNF804B NAV3 ABCA13 RCVRN SDK1 USP3 SPATC1 EDDM3A PLG IRX4 ARHGAP18 OR5V1 SPATA18 SNCB PMEPA1 ZC3H15 C6orf47 ZFHX3 SLC6A5 MT2A LEKR1 ABT1 CRPPA LIMS1 DNAJA3 VPS53 NFIX ALLC LBX1 IFI16 ZNF236 POU3F3 CROT PCDHB7 ALKAL2 FSTL5 TRPC7 STIM2 KRTAP21-1 OR52E4 JAKMIP3 OR2L13 UST CEP128 RWDD3 HAND1 BRDT PALLD HACD4 ZNF385D EFR3A RPS16 MCTP2 SOX17 CDK11A TEX29 KDR CPZ EYA1 TCHH COL9A1 FIGNL2 CNTN1 TTC22 OR5I1 HNF4G DPP7 SPRY2 MEDAG SNRPN ARID1B PITX1 SLCO3A1 ADGRL2 SAMD12 FOLH1 PIKFYVE OR52E8 BTBD16 TRPM8 MYO7A ACTL6B EFS WSCD2 HOXC13 PELO SNTG2 ADGRL4 ATXN1 KRT80 CAGE1 KRTAP21-3 SPAG9 PCDHA12 GABRA4 COL11A2 DNAAF3 BSPH1 TOX2 IRF4 B4GALNT2 HMX3 ACSS3 MYH13 PRSS1 AHSP SEC14L4 PDZRN4 LSAMP DLGAP2 GSG1L ADRA2A OR52B4 ICE2 ZBTB18 SLC23A2 ZNF804A HSD17B7 PCSK1 FRMD4A TBX20 SERPINA10 DBX1 NGB SERPINB9 MAML3 FAM120B DUSP26 ROBO2 ATXN7L1 ACTR3C DACT2 CPEB2 PTF1A CMKLR1 GAD1 SALL3 PRDM16 IRX2 C1QTNF7 OR51Q1 NOL4 PNLIPRP2 TP53INP2 SORCS3 IER3IP1 VAT1L LZTS1 DTNA ZBTB46 ZSWIM2 VGLL2 NT5C1A FAM114A2 HAND2 PDHA2 TOM1L1 PCDHGA3 LYPD6 IRX5 KCTD5 GATA4 ADORA2B CH25H CPLX2 SCGN OVGP1 NKX6-2 PAX2 LHX5 UBE2U KCNA4 SLC5A7 TRAPPC11 FARP1 CAPN2 PFDN4 GDAP1 XKR5 SLC25A21 TSBP1 TNFAIP2 TMED7-TICAM2 CSMD2 ZNF311 TGFBR1 GHITM ZFAND5 NBPF10 ZPLD1 SULF2 PRRX1 CYRIA GRAMD2B TFAP2E ONECUT1 OLFM4 ZNF718 KIF5C GALNT13 MAST4 HLX SVIP SIX2 TWIST2 CMC2 HLA-DRB1 CYSLTR2 EEF1A2 TNFSF8 ZBTB16 RFLNB OR6M1 SNX16 GFRA3 APC2 MMAB TAP1 PLXNA4 FAM221A ANKRD33 TBX18 SBNO2 SP4 EN1 STXBP5L PRLHR GLYATL1 RASSF4 ADRB3 TJP1 RESP18 GSX1 CDH10 DES BCL11B PRB4 RAX SHH TOP1MT PCDHGB5 TLE4 ACTR3 ZNF573 BOC SEMA3A PAX6 SCUBE2 TMEM45B KCND2 COQ3 UBD ZNF490 COX8C MTHFSD IHH ITGB2 IRGC ZSCAN10 SYNE3 ANO4 EVC2 TENM4 FAM228A DSE PCDHGB2 CHST1 DAPK1 RIOK2 NDFIP1 EOMES RFTN1 STMN2 SERPINA9 SQOR HEXD TSN STK32A ESRRG CA10 SLIT2 POU3F1 CFAP46 FRG2 PJA2 PAX3 MAT2B EBF1 CNPY1 ROBO3 PKDCC JPH2 ZNF479 PRM1 ST18 TMEM260 VSTM5 PCSK9 GAB4 VPS72 LAMB1 IGFBP2 SYCE1 PARD3 CCDC15 OR1M1 TRAM2 SACK1H MYCN ZNF496 GJA10 MRPL3 GJA3 ISOC2 HOXA4 HOXA7 C1orf87 TNIK ASAH2B SIX3 CXXC5 CARNS1 HOXC4 CELF4 DEFB115 CACNA1B CEND1 MPPED2 LMX1A BATF DRC5 ENAH CHODL CCND1 SASH1 PTPRT NELL1 BARX1 KIAA0319 DRD5 BCL6 E2F7 GREM1 DMBT1 CARS2 NANOG FGF18 ERICH1 NHP2 EDN3 BEND7 TRPA1 RGS7 HLA-DQA2 UFM1 LIMS2 GRM7 SLITRK5 ZNF287 TNR PRKD1 DPP10 CDH4 PLD1 ADD2 GSTM5 KIF26A MYG1 CTXN2 SINHCAF PIWIL3 IRX3 VRK1 R3HCC1L NOVA1 FASN ZNF516 QTGAL ATP6V1H TENT5B CACNA1C FOXE3 ZMAT4 TAP2 BPIFB2 NOD1 ZNF138 RFLNA CRCT1 COL22A1 DBX2 AGXT GABRG3 TRIM34 AFAP1 HOXD3 BTC MUC5B PPP2R2C BMP2K ARHGEF7 IRF8 GRIA2 CELF2 NID2 LYPLAL1 HTATIP2 CD109 CRACDL USH1C RAB5A CHN2 NR2E1 NUDT19 SGCG NTN4 CITED2 PCCA LYNX1 GATA2 PRDM7 ZFP3 GPR88 TCF20 CREB5 OR52N2
Column: pgen.1007785.s015.xlsx-T3_high_mad_cpg-Unnamed_8
Caption: the top 500 variable genes or CpGs and performed pathways enrichment analysis (S2 and **S3**)  Summary of CpGs with high variability across the placenta.(XLSX)  Click here for additional data file

Paper: PMC6277118 (part 2 of 3)
